Source: Rummagene, which extracts columns of genes from supplementary tables. Genes are given as human symbols even where the study used another organism, and not in the table's order.

Genes (5): ADCY4, ADCY5, ADCY3, ADCY7, ADCY8
Column: v1.xml-Table_1-Isoform

Paper: PMC6126898
